Paper: PMC13760177
Source: Rummagene, which extracts columns of genes from supplementary tables. Genes are given as human symbols even where the study used another organism, and not in the table's order.

Column: v1.xml-Table_1-Gene_locus
Genes (6): FOXP3, HLA-DRB1, IFNG, IL10, IL17A, TGFB1
